Paper: PMC11392952 (part 2 of 2)
Source: Rummagene, which extracts columns of genes from supplementary tables. Genes are given as human symbols even where the study used another organism, and not in the table's order.

Column: 41467_2024_52344_MOESM7_ESM.xlsx-S301D_Up_bound-Unnamed_22
Genes (178): CHRDL1, FGF9, EBAG9, MECOM, ZNF397, STEAP4, CTSO, COPS4, SMC6, MARVELD2, ANXA2, POT1, PDE3A, AKTIP, ZNF326, TRMT5, LY86, PDGFD, PLPPR4, NLGN4Y, PPIP5K1, FERRY3, CDH2, MRPL46, LBR, GRIA1, MGST1, SPATA18, KCNH5, KIAA0825, TERF1, EIF3M, LANCL1, TIGAR, NEO1, PAQR3, MAP1B, MFAP3L, TMEM176B, ADGRL2, EPHB6, EIF1AY, PWP2, ITM2C, SHPRH, MAP2K6, ECHDC3, MPDZ, TRPM3, SLFN5, PRB2, CYP2R1, ARHGAP23, MELK, C11orf87, SETMAR, ITM2B, RBP4, PSMC1, ANKFN1, ACTL6A, INTU, ENTPD1, MIMS2, LIG4, CHD4, ZNF557, PCDHB16, DZIP3, PZP, PRMT6, RPS6KA2, KLF8, ATXN7L3B, FLRT2, SORBS2, ETV5, POLR2J, BRINP1, TTC14, RTCB, INPP4B, NUP205, CSTF2T, ASTN2, TCAF1, CYFIP1, SLC38A11, MAP3K7, SH3BGRL2, PTPN11, LDAH, MEF2C, MRPS33, AGK, SLC25A46, MGAT5, ZNF138, NUDT12, TMEM50B, CHST10, RAB31, LIN7A, AUTS2, TMEM106B, MRS2, OR2A4, TTC12, ZNF302, MFSD6, CADPS2, CHRM2, C3orf38, EIF2B2, ZNF283, MAGEH1, PDGFRL, MAT2B, SAMD5, KCND3, FBLN1, BLTP1, KCNT2, CEP164, ZNF658, GLUD2, B3GALNT1, EMB, USP14, GBP2, MGMT, SIPA1L2, SPAG16, GBP1, TYW3, NXT2, CDC7, C11orf58, TOX, NNMT, PDHA1, SMPDL3A, CLSTN2, ZNF43, PSMA1, VMA21, STAMBP, SLC39A11, ANKRD50, SMOC2, DNAJC11, PDE1C, RUMY4, HSPB1, ZC4H2, EIF3E, DNAJC10, MID1, DAB1, CACNA2D3, PTPRG, WDR3, SIKE1, NDUFB6, TYW5, EPB41L3, TRIM32, NCOA4, HEATR1, POP4, YTHDC2, NLGN1, GOLIM4, HSBP1, ALPK1, RRP15, TRAPPC12, ALG10B

Column: 41467_2024_52344_MOESM7_ESM.xlsx-S301D_Up_bound-Unnamed_23
Genes (180): MAGEH1, LIG4, C11orf58, BLTP1, CADPS2, POLR2J, MIMS2, TIGAR, NNMT, ZNF43, KIAA0825, MFSD6, ATXN7L3B, MEF2C, GLUD2, NDUFB6, ARHGAP23, COPS4, SH3BGRL2, ANKRD50, ALG10B, MAP2K6, CLSTN2, ACTL6A, SLFN5, TYW3, MID1, FGF9, ZNF557, CSTF2T, MFAP3L, TTC12, ALPK1, MARVELD2, ZNF883, FBLN1, CHRM2, TRIM32, ASTN2, CTSO, TTC14, PSMC1, SPATA18, AUTS2, ZNF138, TYW5, SAMD5, ZNF302, PWP2, PDE3A, RAB31, PZP, KCNH5, AKTIP, SMPDL3A, GRIA1, SHPRH, CHST10, TMEM176B, PLPPR4, ZNF658, EBAG9, RBP4, PTPN11, POP4, TMEM50B, USP14, ADGRL2, NEO1, CEP164, INTU, MRPS33, OR2A4, KLF8, ZNF397, TRMT5, HSBP1, MGMT, NXT2, NLGN1, TRPM3, PDE1C, NUDT12, EPB41L3, GOLIM4, CYP2R1, BRINP1, STEAP4, MPDZ, SIPA1L2, PRMT6, EMB, DNAJC10, NUP205, PCDHB16, PPIP5K1, EIF3M, INPP4B, ANXA2, ITM2C, PDHA1, YTHDC2, MECOM, GBP1, CYFIP1, NLGN4Y, SMC6, DNAJC11, SPAG16, DAB1, RRP15, CHD4, FLRT2, VMA21, CHRDL1, CACNA2D3, SETMAR, EIF2B2, LBR, B3GALNT1, CDH2, ZC4H2, LDAH, SLC38A11, TRAPPC12, LY86, NOMO2, SORBS2, TOX, SMOC2, ETV5, AGK, KCND3, ITM2B, SLC39A11, MELK, HEATR1, MAP1B, KCNT2, LANCL1, EPHB6, MGAT5, HSPB1, PAQR3, RTCB, MGST1, EIF3E, CDC7, ZNF326, LIN7A, MRS2, ZNF283, NCOA4, ANKFN1, STAMBP, TMEM106B, FERRY3, WDR3, RPS6KA2, DZIP3, TERF1, EIF1AY, PTPRG, MAP3K7, C3orf38, RUMY4, PDGFRL, POT1, ENTPD1, SIKE1, PDGFD, TCAF1, SLC25A46, PSMA1, MRPL46, ECHDC3, GBP2, C11orf87, MAT2B, PRB2

Column: 41467_2024_52344_MOESM7_ESM.xlsx-S301D_Up_bound-Unnamed_24
Genes (181): PAQR3, POLR2J, USP14, ECHDC3, ZNF883, ADGRL2, ZNF326, MEF2C, POP4, GOLIM4, TTC14, SIPA1L2, EMB, NEO1, COPS4, MGST1, TYW5, NUDT12, ZC4H2, EPHB6, PRMT6, ZNF43, ANXA2, TIGAR, GLUD2, TMEM50B, AKTIP, INTU, MFSD6, DAB1, TRIM32, NOMO2, BLTP1, WDR3, ENTPD1, OR2A4, SPATA18, DNAJC11, LDAH, ETV5, MELK, MAT2B, CLSTN2, MAGEH1, FBLN1, NUP205, CHD4, LY86, SLC39A11, INPP4B, YTHDC2, SLC38A11, CDC7, POT1, TRPM3, PSMC1, FGF9, C11orf87, CEP164, PTPN11, RUMY4, MAP3K7, SLC25A46, EPB41L3, NNMT, HSBP1, ZNF283, MRPS33, ZNF658, EIF2B2, SMC6, TERF1, TRAPPC12, NLGN1, SMOC2, DZIP3, GRIA1, LBR, FERRY3, MECOM, PDE3A, PDE1C, SORBS2, KCNT2, LANCL1, KCND3, RAB31, ZNF302, ANKFN1, TRMT5, STEAP4, RBP4, MPDZ, HSPB1, CHRM2, CHRDL1, PRB2, ITM2B, TMEM106B, TMEM176B, PDHA1, MFAP3L, SIKE1, CADPS2, ZNF557, PCDHB16, TTC12, KCNH5, ALPK1, AGK, RRP15, MID1, ALG10B, SMPDL3A, CHST10, MRS2, MRPL46, SLFN5, SH3BGRL2, C3orf38, RPS6KA2, SETMAR, PWP2, VMA21, ASTN2, ZNF397, TOX, CDH2, PSMA1, TCAF1, PDGFD, EIF3E, RTCB, MARVELD2, SHPRH, LIG4, PDGFRL, NDUFB6, NCOA4, B3GALNT1, CYP2R1, ARHGAP23, ZNF138, STAMBP, MIMS2, EBAG9, EIF3M, CYFIP1, ITM2C, NLGN4Y, UPP1, C11orf58, KLF8, MGAT5, BRINP1, GBP2, HEATR1, MAP2K6, NXT2, GBP1, PPIP5K1, LIN7A, AUTS2, ANKRD50, MAP1B, CTSO, CACNA2D3, SPAG16, DNAJC10, MGMT, CSTF2T, EIF1AY, PTPRG, KIAA0825, SAMD5, PLPPR4, PZP, ATXN7L3B, ACTL6A, TYW3, FLRT2

Column: 41467_2024_52344_MOESM7_ESM.xlsx-S301D_down_bound-Unnamed_9
Genes (214): OXSR1, F3, RBM33, CPED1, RNF217, KCMF1, RIPK2, PRDX4, C12orf42, P2RY10, ADCY8, DTNA, ZXDB, CCNH, KTN1, OGFRL1, UFM1, CDK14, KRTAP4-12, DSP, GULP1, COBL, ZNF267, NEFM, STRN, SMG7, PKIA, LVRN, KIT, PLD1, DCUN1D4, GRM5, HPS3, XIRP2, RNF146, SREK1IP1, INTS6, UPRT, BRCA2, CFAP20DC, CDCA7L, ATP13A5, ZFPM2, STXBP6, TMEM65, VPS37A, FZD1, VPS35, CNTN3, UBE2D1, EGLN3, IFIH1, MGLL, RICTOR, NGLY1, KDM6A, SPRED1, BMP2, KBTBD8, PTPN12, ERI1, NFKBIZ, SLC6A15, NBPF20, CCDC82, DUSP4, UBE2E2, GSX2, BRINP3, SRFBP1, FOLH1, SLC8A3, GNGT1, MAML1, RGCC, FAM13A, TFPI, BPNT2, OAS3, PTRH2, OR4M1, ZNG1C, SCN5A, ARHGAP32, GAS2L3, SGIP1, KCNMB4, OR51B4, TMEM144, CCDC71L, ITGB3BP, CNOT2, OTUD1, ARHGAP24, MAPRE2, ZNG1E, PBX3, GPM6B, OXR1, TNC, MFHAS1, C8orf88, TMEM74, IDS, SNAP91, SCAMP1, DEFB116, ZNG1A, IFI44L, MAP3K13, ALCAM, RNF115, FGF6, FILIP1L, LOX, CXCL1, CPE, HSPA4L, NBPF26, MEMO1, TWSG1, ADGRB3, NXPE4, PARP8, MME, CBL, PRELID2, ABI3BP, BAZ1A, NXPH1, NBAS, ACSL6, SERPINB7, MMP16, PDCD10, FHL5, AK5, MED30, SIK1, WASF1, ESRRG, IKZF2, AGTPBP1, NEB, SCAPER, CDON, CA10, EYA1, FBLN7, NBPF10, CPEB2, VSIG1, RND3, OR10Q1, NPIPA7, HIVEP2, EPC2, CPNE8, SPANXA1, PRKAA2, MAGI2, ZC3H11D, RAB32, LCORL, TFAM, SLC24A5, PCGF5, PID1, MID2, SLAIN2, DDIT4L, RASEF, ALMS1, MANF, ARSJ, ABCA13, NPIPB6, PLOD2, ARRDC3, CPOX, CD163, KLHL1, RSPO3, NBPF14, LTN1, PAGE2B, PTPRO, CMYA5, PANK3, CDK8, POU2F1, SYT14, CCDC59, DNAH11, RGS13, HYCC1, SLIT2, PCLO, HSPA13, IL13RA2, RALGAPA2, RYBP, GPR137B, PAM, CEP135, ANXA3, MAP2, CBLB, HIVEP1, BMPER, CDH20, TRPC4, DTNBP1, ZNF438

Column: 41467_2024_52344_MOESM7_ESM.xlsx-S301D_down_bound-Unnamed_10; 41467_2024_52344_MOESM7_ESM.xlsx-S301D_down_bound-Unnamed_12
Genes (214): RGCC, GSX2, FOLH1, SCN5A, EPC2, FILIP1L, SRFBP1, IKZF2, PTPRO, PANK3, SLIT2, CD163, PAGE2B, BRCA2, NBPF20, XIRP2, ITGB3BP, KLHL1, KCMF1, MFHAS1, SERPINB7, ERI1, IFI44L, PRKAA2, PARP8, USP17L23, UBE2E2, ARHGAP32, C12orf42, GRM5, RNF217, LVRN, VPS37A, SYT14, KDM6A, RSPO3, SREK1IP1, FAM13A, PLOD2, CDK14, CBLB, ZXDB, RNF115, CCDC82, DTNBP1, MED30, MME, GAS2L3, RND3, ATP13A5, SCAMP1, RASEF, CCNH, SIK1, MGLL, OXR1, MID2, STXBP6, SMG7, NXPE4, UBE2D1, CDH20, BAZ1A, ARSJ, ARRDC3, RIPK2, DCUN1D4, HSPA4L, PAM, NEFM, PLD1, MAPRE2, BMP2, OR4M1, TWSG1, EYA1, TRPC4, OR10Q1, KRTAP4-12, CA10, KIT, VPS35, ABI3BP, GNGT1, TMEM74, NBAS, KTN1, IFIH1, TMEM144, ADGRB3, KBTBD8, MANF, ZNF438, PRDX4, MMP16, IDS, MEMO1, ESRRG, PDCD10, IL13RA2, NFKBIZ, VSIG1, DEFB116, CXCL1, ABCA13, STRN, RICTOR, TFPI, PID1, HYCC1, AGTPBP1, DTNA, ZNG1A, HPS3, PRELID2, WASF1, FBLN7, ZFPM2, NBPF26, PTPN12, SPANXA1, SPRED1, DDIT4L, ALMS1, RALGAPA2, RAB32, SNAP91, CBL, CDON, CNTN3, OTUD1, DNAH11, CNOT2, PKIA, GPR137B, HIVEP1, GULP1, FZD1, BRINP3, TMEM65, MAML1, CCDC59, RGS13, MAP2, ALCAM, SLC8A3, UFM1, TFAM, HIVEP2, NXPH1, RYBP, CPE, CMYA5, HSPA13, NPIPA7, CFAP20DC, AK5, P2RY10, CEP135, GPM6B, FHL5, BMPER, PCGF5, F3, TNC, PCLO, NBPF14, CDK8, RBM33, DSP, OAS3, CPEB2, LCORL, NGLY1, SLAIN2, CPOX, ANXA3, NEB, ZNF267, NPIPB6, UPRT, ADCY8, KCNMB4, CCDC71L, C8orf88, ARHGAP24, SCAPER, SLC6A15, NBPF10, LTN1, DUSP4, ZNG1E, LOX, MAP3K13, PBX3, CPED1, MAGI2, POU2F1, PTRH2, ACSL6, ZC3H11D, OXSR1, INTS6, CPNE8, EGLN3, FGF6, COBL, BPNT2, CDCA7L, SGIP1, OR51B4, RNF146, OGFRL1, SLC24A5

Column: 41467_2024_52344_MOESM7_ESM.xlsx-S301D_down_bound-Unnamed_23
Genes (219): RIPPLY2, TMEM170B, SLC8A3, GALNT3, LRRC55, PCLO, ALCAM, ESRRG, RAB3C, FAM153A, VNN1, KLRG2, SH3GL3, FABP4, INSIG2, TFPI, CDCA7L, CA10, ITPR1, ADGRB3, HSPA13, ABHD5, P2RY10, KDM5C, LRRC74A, CD163L1, TMEM41A, CNTN3, CNR1, CEP15, CPLX2, NPIPB11, GCNT3, DEFA3, MRGPRX3, RNASE1, SLC24A3, KCNMB4, CRYBB2, ZNF185, CDYL2, KLHL2, RIMKLA, CABP2, PTPDC1, TMEM74, ANKRD31, TNFSF13B, SPRY2, IL36G, TDRP, NLRP11, CNPY1, ZNF622, GLOD5, SLC6A1, PRDX4, CES1, LYSMD3, SLC25A4, P2RY1, CCDC59, SRFBP1, DUSP4, SNAP91, WNK2, ARK2C, RREB1, ACTN2, RNF103, NAA30, GPRC5B, NBPF20, BEND5, MB21D2, KCNK1, CCDC88C, PIAS2, RGS17, CDH20, FGF6, AMER3, EGR2, ATP10B, FCRL2, RAP2A, DCDC2C, GFPT2, EGLN3, FAM13A, BTC, NXPE4, AGAP1, ENTREP1, NPIPB6, PSMA8, ST8SIA5, PDE4D, SHISA3, NEB, TNKS, SVOPL, CYP11B1, ANKRD30A, PLA1A, NEFM, NPIPB15, MANF, TEK, HLA-DRB5, MCF2L2, RNF217, RASEF, BMP2, RSPO4, TMEM161B, RAB6B, IQCF3, BARX1, IL18RAP, ABCG2, SIMC1, RAB32, ELOVL7, DCUN1D4, ABCA13, AKR1C1, KCNK17, NBPF14, COL23A1, AP1S3, RORA, OAS1, ADCY8, BRS3, JPH1, DLGAP4, C12orf42, PPP2CB, SFRP4, ZFPM2, CLEC18B, SHH, NBPF12, NXPH1, ATP13A5, GLP1R, YIPF7, PDCD6IP, TRABD2B, TREM2, FHL5, LCORL, APBA2, ARHGAP25, PARP8, NRN1, SMC2, PAQR5, TMSB4Y, GFRA2, GRM5, GIMAP7, ACAP2, UNC80, RIF1, OTUD1, NPIPB8, ITIH2, PRR23C, SPATA31A3, LHX5, NFE2L3, PTPRM, KAZN, KSR2, BRINP3, CLEC2B, PCSK5, PRKCH, NEURL3, OR52N2, UNC93B1, FAM167A, DNAH9, SPANXA1, LDAF1, SNTA1, ADCYAP1R1, GGH, FGL1, SFMBT2, C4orf50, AJAP1, ZNG1C, PGK1, PROSER2, ZNG1E, KCNQ3, CRBN, CYP2A13, KBTBD8, PKIA, ZNF98, XIRP2, B3GNT5, MYB, BRDT, JAKMIP3, OR5AC2, CACNB4, DNAH11, NPAP1, ATP2C1, GPR158, TPBG, TRIM77, TPTE, MAP2

Column: 41467_2024_52344_MOESM7_ESM.xlsx-S301D_down_bound-Unnamed_24; 41467_2024_52344_MOESM7_ESM.xlsx-S301D_down_bound-Unnamed_26
Genes (220): PARP8, IL36G, OR52N2, P2RY1, ATP13A5, HLA-DRB5, GGH, PDE4D, ARK2C, BTC, PAQR5, PSMA8, AP1S3, ZNF622, CPLX2, TMEM74, RNF103, SLC8A3, RNASE1, PDCD6IP, CDYL2, NPAP1, AGAP1, ITPR1, SH3GL3, ZNF185, JAKMIP3, MCF2L2, BEND5, PCLO, KLHL2, TFPI, FGL1, CLEC2B, DUSP4, GIMAP7, NPIPB6, CLEC18B, AJAP1, RIF1, SVOPL, RNF217, NPIPB8, KCNQ3, LRRC55, NXPH1, FABP4, IL18RAP, FAM167A, GLP1R, SPATA31A3, PCSK5, NFE2L3, RREB1, TMSB4Y, TMEM161B, NEB, PRKCH, FCRL2, OTUD1, DNAH9, CA10, NPIPB15, TRIM77, PKIA, ADGRB3, UNC93B1, SIMC1, NEURL3, BARX1, SNTA1, UNC80, SHISA3, SLC24A3, BMP2, GRM5, MAP2, KSR2, XIRP2, MANF, RIPPLY2, DCDC2C, TNKS, LHX5, NAA30, SHH, EGR2, FGF6, CNPY1, MYB, SMC2, CYP11B1, VNN1, MB21D2, DCUN1D4, SLC6A1, GLOD5, KDM5C, ADCYAP1R1, CRBN, BRS3, PIAS2, TNFSF13B, CDCA7L, TMEM170B, ABHD5, NEFM, KCNK17, LRRC74A, TDRP, YIPF7, HSPA13, KCNK1, CCDC88C, KLRG2, KAZN, NBPF20, ATP2C1, FAM13A, WNK2, NBPF14, LDAF1, C4orf50, ACTN2, NRN1, RORA, CACNB4, SPRY2, INSIG2, PGK1, CNTN3, OAS1, EGLN3, PROSER2, ANKRD31, TREM2, OR5AC2, IQCF3, DLGAP4, NPIPB11, ALCAM, SNAP91, RIMKLA, AMER3, GPRC5B, CCDC59, GFPT2, SLC25A4, ATP10B, TRABD2B, CYP2A13, ANKRD30A, BRINP3, ESRRG, ITIH2, USP17L23, ZFPM2, P2RY10, SFRP4, LYSMD3, APBA2, ACAP2, ADCY8, AKR1C1, NBPF12, KCNMB4, JPH1, SRFBP1, GCNT3, TMEM41A, FAM153A, PTPDC1, RGS17, FHL5, NLRP11, RASEF, RAB3C, MRGPRX3, PPP2CB, CRYBB2, DNAH11, ABCG2, PTPRM, SFMBT2, C12orf42, CD163L1, ENTREP1, TEK, TPTE, NXPE4, B3GNT5, ARHGAP25, GFRA2, ST8SIA5, KBTBD8, ELOVL7, CNR1, TPBG, PLA1A, RSPO4, SPANXA1, RAB32, CABP2, LCORL, CEP15, RAP2A, RAB6B, PPIAL4C, DEFA3, PRR23C, CDH20, GPR158, COL23A1, GALNT3, ZNG1E, PRDX4, BRDT, ZNF98, CES1, ABCA13

Column: 41467_2024_52344_MOESM8_ESM.xlsx-Common_genes_in_shAR_S301D-Unnamed_1
Genes (131): DNAI4, CLIC3, ZNF253, MFAP3L, APOL2, CTSH, PLSCR4, HMCN1, LPAR6, BLOC1S2, MFAP4, DIO2, EOGT, FLRT3, NTN4, MN1, GFRA1, SERPINE2, KIF26B, ZSCAN31, TP53I3, AKR1C3, SLC46A3, ITGAV, TSPAN2, QPRT, ZC3H12B, KRT7, ADAM12, GALNT16, TLR6, SLC16A4, TGM2, GATA6, MGARP, SLC26A2, FDXR, PAPPA, GBP1, RRM2B, GSKIP, SH3BGRL, CCT6B, SULF2, GALNT5, WNT2, TRIM22, SAMD9, DYNC2LI1, SLC2A12, S100A4, STAT1, SEMA5A, ACKR4, ADAMTS5, DENND1B, EFHD1, FAS, GASK1B, PSMB9, RHOJ, IFIT5, SESN3, XAF1, DDX60L, PLAC8, TLR3, GPR180, SAMHD1, SAMD5, UBE2L6, MFAP5, C1RL, FZD6, CMPK1, ASPN, APOL6, ZMAT3, SEMA3C, TRANK1, ZNF737, MAMDC2, TUFT1, TPD52L1, SFRP2, NEK7, APOL3, BTG2, MGP, GPX3, BRINP1, C4orf33, KAZALD1, NMI, TP53INP1, GBP3, PLAAT4, IGFBP5, NALCN, CLCN5, TLR4, TBC1D19, CYP1B1, CYP4V2, SPATA18, ANGPTL1, FGF2, RASSF2, PLK2, LIG4, ZC3HAV1, PTGFR, BTN3A3, TNFRSF10C, VWA5A, ZNF221, TXNIP, MGST2, HEATR5A, TMEM150C, SAMD9L, FGF1, PSMB8, GBP2, FUCA1, GOPC, POSTN, AGL, KLF4, GXYLT2, TNFSF4

Column: 41467_2024_52344_MOESM8_ESM.xlsx-Common_genes_in_shAR_S301D-Unnamed_7
Genes (79): BMPER, SLIT2, PAICS, WIPF2, GEM, GAB2, TCF19, ARHGAP22, HMGA1, CPEB1, EPS8, ZNF395, MYO19, SUSD3, HAS2, KCNG1, UXT, SH3BP4, DUSP6, H2BC5, PAK4, LPAR1, KRTAP1-5, CABLES2, FLNC, HIPK2, SLC75A1, ZEB2, CAMK1G, ETV4, GPR137B, ADRA1D, ETS2, POMZP3, POLR3D, RNF152, TCEA3, BMAL2, DUSP5, TMEM200A, MAML1, ANXA5, SPRY4, TMEM171, EIF4EBP1, TPBG, STARD8, GRAMD1B, MYPN, GIT1, CRKL, FGF5, ERRFI1, PTGER2, DOT1L, SH2B3, CRISPLD2, NFIL3, NEFM, ELL2, AK5, SERPINE1, LPIN2, ARID3B, IL11, RAB8B, FAM167A, SLC7A5, KHDRBS3, ETV3, KDM5C, SNTB1, KIT, LY6K, SH3PXD2B, MYC, CDCA7L, FOSL1, GARRE1

Column: 41467_2024_52344_MOESM11_ESM.xlsx-Fig_S8d-Unnamed_0
Genes (5): TGFBR1, CDKN1A, PYCR1, PLOD2, COL1A1
